Source: Rummagene, which extracts columns of genes from supplementary tables. Genes are given as human symbols even where the study used another organism, and not in the table's order.

Genes (11): STAT3, EZH2, ZNF217, CTCF, E2F4, TCF7L2, TF, GATA3, EP300, FOXA1, MYC
Column: 13058_2017_873_MOESM8_ESM.xlsx-hyper-tfbs-lola_csv-Unnamed_23
Caption: that were hypermethylated with age (14 TFBS, Q < 0.01) and hypomethylated with age (**8**)  Complete results from LOLA analysis of age-related CpGs (n = 787). (XLSX 71 kb)

Genes (493): MAML3, JAKMIP3, SCRIB, KIF5B, MRPS22, CALB1, TNK1, COL3A1, DLK2, HMGXB3, TIE1, MTERF2, UBFD1, PSMA7, YPEL2, ASAP1, FCGRT, PHLPP1, PTTG1IP, SOCS1, AMBRA1, ELOVL4, KCTD1, RDH13, EIF3D, ATOH8, IRF2BP1, KY, VGF, SMTN, ZDHHC21, FHIP2A, KDM3B, HNRNPA2B1, FOXD2, IWS1, CNTN2, CBX7, NRDE2, SPG11, AARS2, RAP2A, ADCY6, SHOX2, EGFR, UCN, ATP2B4, TMEM82, PRMT8, KCTD15, CPNE7, CADM2, CDK5R2, ABTB2, CHI3L1, CASQ2, ZNF551, KIF6, RARRES1, LSP1, ABAT, PCID2, KRTAP5-9, SLC4A5, ANGPTL2, MMS19, DLX4, MYO10, XKR6, CPNE9, SLC12A9, CRAMP1, LRP5, OTP, SRSF3, LTBR, BCO1, GPR37, UBAP2L, VANGL1, SOX12, CDKN1A, TAF1D, ZNF621, ST6GALNAC6, SFMBT1, ZDHHC22, FXYD1, CLVS2, ZNF343, KIAA1143, NKX6-1, ABLIM1, CLEC3B, HMG20B, SRRM2, WIF1, ANKRD33B, SKI, EPHB3, STAG3, SRSF7, RAP1A, SLC10A4, CXCR5, ZYG11A, ASPA, REM2, COG2, KIF3C, GLDC, MKX, ARID3A, FOXJ1, PEX10, YWHAQ, HNRNPAB, GNG4, HOXC10, CARS1, MORC2, PRDM2, STMP1, ATXN10, MBLAC1, PBX2, MGA, LRIT1, CRH, HAMP, PSMB8, HNRNPF, ZDHHC12, BNC1, ZKSCAN7, INSC, RPS14, EGR4, TP53, ZNF395, SH3PXD2A, BCL6B, SNRPA, BIRC5, TFAP2A, SLC5A9, TPT1, AHNAK, FABP1, HNF1B, ATP2A3, GBA1, MKLN1, AGBL5, BSG, SYNGAP1, POU3F1, CERS6, NHLRC1, COA7, MAPRE3, ODF1, NCOR2, RARA, SCOC, SOAT1, PRRT4, SLC24A4, FGFR4, MIDN, ECE1, PPM1H, AKAP8L, TNXB, KIFC3, SLC16A10, ITGB3BP, FHIT, CEP85L, AKT3, SST, TRMT10C, VPS13D, SPMIP4, FLNB, FBXL15, TMEM240, PTPRG, ELOVL2, BCL11A, PRR12, CCNH, SYNGR3, AP1S1, CDKN1C, SLC15A2, LAMC2, BRD4, CCDC77, TMEM185B, KCNQ1, CCDC112, INO80B, SSH1, RNF170, SLCO4C1, PRLHR, ANLN, FUOM, NCR3LG1, BCL2, LYSMD4, ZNF518A, BEND4, WNT10B, SCG3, DLC1, ACSS3, H2AC11, ANKS1A, TGFB3, NKX2-4, HMGN3, TMEM170B, H2AC13, ARHGEF10L, PNPLA2, PXDN, GRID1, ZFHX3, CCT3, SH3PXD2B, GMDS, PRICKLE2, COMMD3, CHLSN, CSNK1D, ATXN1, TOP2B, TBR1, IFI44L, CCNL2, CTTNBP2, CIT, TRAPPC9, CELSR3, ESR2, TUBG2, CELF6, GOSR2, BCR, MCPH1, SNRPB, SLC17A6, ZFAND4, SLC6A4, CD14, THRA, SLC6A12, RPTOR, SLC44A4, ZNF251, CAVIN1, BICDL1, KIF21A, SLC44A2, PPFIA2, RPS18, TAF5, PBOV1, GPC5, RNF180, DLL3, FOXE3, DMRTA2, NFATC4, FEZF2, CACNA1E, SMPD3, PIPOX, ZNF75A, CRKL, UBE3A, KLF14, TBX20, NBEA, IGSF9, OSBPL7, USP10, PDZK1IP1, ACTR3C, MAP3K6, TWIST1, PPRC1, MGAT5, PAPLN, SLC6A5, NCLN, TTLL4, KCNK15, LIMD1, LALBA, GRB7, GDNF, GDI2, FER1L5, CSF1, JAZF1, FHL2, PTP4A3, TENM2, NEK4, SMC4, ATP6V1E2, TEAD3, CTDSPL, RPS15A, TMEM61, GSDMD, MRPS33, ABHD2, TMEM121B, PTPRN, SNX8, PPM1E, ASCC2, SEZ6, EXOC4, SLC37A3, LOXL4, TTYH3, TMC1, MTHFD2, CIDEA, HMGA2, SMAD2, NOP56, WDR62, KCNK12, ONECUT2, KLHL21, ZNF530, GPR62, RCCD1, PIK3R1, NEFM, RTBDN, TP53I11, SBNO2, BUB1B, ZBTB47, WHRN, TLNRD1, SHC1, PDE4C, IGF1R, SMURF1, RAD51B, H2AC25, AQP5, SPC25, ZBTB42, SRRM3, INKA2, EPN3, YLPM1, CABP1, HAND1, USP7, LHFPL4, CXCR2, PLXND1, ARHGEF16, TBX21, AMER3, GAREM1, ZNF549, FUS, LSM14A, WDR17, NPAS4, TMEM154, KCNK4, FOXN3, RASL11B, ANKRD34B, BMP8A, ADIRF, ZNF518B, DMTN, HENMT1, CPNE4, SCAMP3, RGS9BP, RAPGEF4, NKIRAS2, ADGRB3, ZNF35, INPP5A, SUB1, KAT6B, PPFIA4, C10orf88, APEH, SYT14, TMEM63A, PBX4, CORO6, DHX9, ZFR2, HIF1A, ADAMTS16, CCNI2, CRIM1, TACC1, HLTF, TMCC1, SPTBN4, AUH, UNC13A, KLHL35, SVIP, CILP2, NAPG, CCDC33, NICOL1, DYNLL1, GHSR, NFIA, NEUROG2, CDH5, PHLDB2, TUBB2B, CRABP1, AGAP1, TES, GBE1, POU2AF3, MYB, LRIF1, BANP, NRP1, LATS2, CACNA1G, SLC49A4, DECR2, GPRC5C, CUL9, ZIC1, SLC12A5, TMEM181, ZNF274, SNCG, LMNA, GRM2, LAG3, SNTB2, AURKB, KCNC3, KIF21B, ESCO1, PEX5L, SDHAF3, GJC1, RAB4A, TUBB, PARD3B, FCHO1, CLYBL, UTS2, STOML1, TRIM59, STXBP5L, ADO, DNM1L, ZNF513, ATP11A, ASPSCR1, RAD21, PCDH7, CSNK1E, NRIP3, DPP8, INSM2, RGCC, MCMBP, KIF15, CHD3, ZMYND8, NT5C2, DYNC1I1, GRIK5, HDAC4
Column: 13058_2017_873_MOESM3_ESM.xlsx-Age-Related-CpGs-Annotated_csv-Gene
Caption: 787 CpG sites with genome annotation and statistical results is presented in Additional file **3**  Age-related CpGs and genomic annotation. (XLSX 169 kb)

Paper: PMC5504720
